Paper: PMC7617965
Gene lists read by software from the paper's tables and supplementary files (Rummagene). Names were converted to human gene symbols, whatever the organism studied; row order is not kept.

Column: EMS207342-supplement-Document_S2_.pdf-3-HA
Genes (8): ATP5MG, SLC24A3, SLC25A1, SLC25A13, SLC25A5, SLC25A6, STOML2, TIMM50

Column: EMS207342-supplement-Document_S2_.pdf-3-Unnamed_5
Genes (15): ATP5F1B, ATP5F1C, ATP5PO, DLD, HADH, NDUFA13, NDUFA8, NDUFS2, NNT, SCO2, SFXN1, SLC25A24, SLC25A3, UQCRC1, UQCRC2

Column: EMS207342-supplement-Document_S2_.pdf-3-Unnamed_6
Genes (9): ACAD9, ATP5F1B, NDUFS1, OXA1L, SDHA, SDHB, SLC25A11, SLC25A20, SLC25A5
